Gene lists read by software from the paper's tables and supplementary files (Rummagene). Names were converted to human gene symbols, whatever the organism studied; row order is not kept.

Genes (42): ZC3H18 CA7 LNPK GOLGA3 UIMC1 USH2A COL4A6 PRKD3 SLIT1 CELF2 SYDE1 SCFD1 NLRP6 SDK1 ATP8B2 SYNPO2 AP3B2 FARSB PDCL TTN MAN1A2 AKAP12 DRC1 VWA5B1 NHERF4 SUZ12 OLFM3 HDHD5 EEA1 UNC13B CLDN1 SAV1 TULP3 RFTN1 MFSD2A TLR5 FUT9 ENKUR RPL18A ANGEL2 NUP98 AKAP17A
Column: pgen.1006959.s008.xlsx-Genes_with_SNVs_or_indels-Unnamed_4; pgen.1006959.s008.xlsx-Genes_with_SNVs_or_indels-Unnamed_5
Caption: small insertions/deletions (indels) present. Across the 11 samples we obtained exome coverage of 50x (**S3 Table**)  Kdm2aa-deficient melanomas do not harbour mutations in genes commonly mutated in human melanoma.Average exome coverage is given for each sample. A list of zebrafish genes and their human orthologues containing SNVs or indels that are predicted to disrupt the protein in sibling vs control tissue comparisons is shown. Zebrafish orthologues and exome sequencing coverage are given for the 13 commonly mutated genes in human melanoma identified by The Cancer Genome Atlas [36] in addition to KRAS, HRAS, GNAQ, GNA11, KIT, CTNNB1 and EZH2. None of these were found to harbour predicted disruptive mutations.(XLSX)  Click here for additional data file

Genes (19): DDX3X PPP6C PTEN BRAF ARID2 IDH1 GNA11 NRAS TP53 RAC1 HRAS KIT GNAQ CDKN2A NF1 EZH2 CTNNB1 MAP2K1 RB1
Column: pgen.1006959.s008.xlsx-Commonly_mutated_genes_in_mel-Unnamed_1

Paper: PMC5570503
